Paper: PMC4797511
Source: Rummagene, which extracts columns of genes from supplementary tables. Genes are given as human symbols even where the study used another organism, and not in the table's order.

Column: CMJ-128-3345.nxml--Gene_name
Caption: kayo genes responsible for either human or mouse deafness and all the mitochondrial genes [**Supplementary Table 2**]  Targeted captured genes listABRACANACTG1AIFM1AKAP12ALDH1A2ALMS1AP3D1APAF1APOA1AQP4ATF2ATOH1ATP2B2ATP8B1AXIN1BARHL1BBS1BBS4BCRBDNFBMP4BSNBSNDC17orf48C1orf125CACNA1DCACNB2CACNG2CASP3CCDC50CD36CDH23CDKN1BCDKN2DCEACAM16CELSR1CHD7chrMCHRNA9CKBCLDN11CLDN14CLDN9CLIC5CLRN1COCHCOL11A1COL11A2COL2A1COL4A3COL4A4COL4A5COL9A1COL9A2CPLX1CRYMDBHDDR1DFNA5DFNB31DFNB59DIABLODIAPH 1DIAPH 3DIO2DIO3DLX2DLX5DMDDNAH7DNAH9DPYSDSPPDVL1DVL2DVL3EDN3EDNRBEGFLAMEPHB1EPHB2EPHB3ERBB4ESPNESR2ESRRBEYA1EYA4FABP4FASFBXO2FGF20FGF3FGFR1FGFR2FGFR3FIGNFOXG1FOXI1FXNFZD3FZD6GAS7GATA3GBX2GFI1GIPC3GJA1GJB1GJB2GJB3GJB6GLI3GOT1L1GPR98GPSM2GPX1GRHL2GRID1GRXCR1GUSBHALHES1HES5HGFHMX2HMX3HOXA1HOXA2HOXB1HS6ST2IFT88IGF1ILDR1ITGA8JAG1JAG2KCNE1KCNJ10KCNMA1KCNQ1KCNQ4KITKITLGLAMA2LARGELFNGLHFPL5LMO4LMX1ALOXHD1LRIG3LRP2LRTOMTMAFBMAP1AMARVELD2MCOLN3MGAT4BMIR182MIR183MIR96MITFMKKSMON2MOSMPV17MPZMSRB3MSX2MTAPMUC4MUC6MUTEDMYH1MYH13MYH14MYH2MYH3MYH4MYH8MYH9MYO15AMYO1AMYO3AMYO6MYO7ANAV2NAV3NDPNDRG1NEFLNEU1NEURLNEUROD1NEUROG1NF1NOTCH1NOX3NOXO1NR4A3NTF3NTN1NTRK2NTRK3OC90OPA1OR2T4OTOAOTOFOTOGOTOP1OTX1OTX2PAX2PAX3PCDH15PDE8BPDSS1PDZD7PHEXPLDNPMP22PNOCPOU1F1POU3F4POU4F3PROP1PRPS1PRRX1PRRX2PTK7PTPRQRARARARBRARGRASA1RDXS1PR2SCARB2SCO1SCRIBSEMA3ESERAC1SERPINB6SFTPCSIX1SIX5SLC12A2SLC12A6SLC12A7SLC17A8SLC19A2SLC1A3SLC26A4SLC26A5SLC30A4SLC4A11SLC4A7SLC9A1SLCO2B1SMAD4SMPXSMSSNAI2SOBPSOD1SORBS1SOX10SOX2SOX9SPRY2ST3GAL5STRCTAF10TBX1TBX10TCOF1TECTATGFATGFB2THRATHRBTIMM8ATJP2TMC1TMEM126ATMEM220TMIETMPRSS13TMPRSS3TNCTNFRSF11BTPRNTRIOBPTRPV4TSHRTUBTYRP1UCNUSH1CUSH1GUSH2AUSP15VANGL2WFS1YME1L1
Genes (302): EGFLAM, THRB, SLC9A1, OTX1, BSND, CHD7, MYO1A, TBX10, PRRX1, GRID1, GJA1, PDE8B, TMPRSS3, COL4A5, GJB1, COL4A4, HOXA1, TPRN, FGF3, CD36, DIO3, OTX2, ALDH1A2, FGFR2, SOX9, LRIG3, NTF3, NOTCH1, DIABLO, ESR2, NEFL, CHRNA9, KCNJ10, NAV3, PMP22, DPYS, TMIE, SORBS1, CACNA1D, ATOH1, MYO15A, MYH2, CLIC5, MARVELD2, TUB, LMO4, COL2A1, MYH9, PAX2, COL9A2, HMX2, CLDN11, FZD6, SLC30A4, SMS, DNAH7, APOA1, KCNQ1, DLX2, SEMA3E, ALMS1, GOT1L1, OTOA, SLC4A11, MUC6, STRC, OTOG, BCR, MYH13, JAG1, TBX1, SCRIB, GRHL2, UCN, MSRB3, MAP1A, KCNE1, PTK7, HES5, MPV17, GAS7, SLC12A7, POU3F4, FGFR1, PTPRQ, KITLG, KCNMA1, SLC1A3, BMP4, PDSS1, HOXB1, PJVK, KCNQ4, BLOC1S5, CDKN2D, NOXO1, TMEM126A, GJB6, COL11A1, MYO7A, YME1L1, LHFPL5, NTRK2, OPA1, RARA, LOXHD1, TCOF1, SIX5, MYO3A, JAG2, FABP4, PDZD7, LARGE1, NTRK3, APAF1, ERBB4, AP3D1, ATF2, MPZ, ILDR1, TJP2, DBH, TAF10, SLC26A4, GRXCR1, MSX2, SLC17A8, EPHB3, TRIOBP, NAV2, PRPS1, NDRG1, BDNF, ITGA8, LRTOMT, GJB2, FZD3, FAS, CLRN1, MOS, PROP1, GIPC3, NOX3, MYH4, FOXI1, USP15, POU4F3, SERPINB6, MITF, GSDME, GUSB, MUC4, SMPX, AQP4, RASA1, GBX2, CKB, NEUROG1, DSPP, THRA, GATA3, HAL, ESPN, PNOC, COL4A3, GLI3, OR2T4, HS6ST2, MTAP, SLC12A2, DIO2, BBS4, SERAC1, SLC4A7, COL11A2, CACNB2, IGF1, CELSR1, IFT88, TMEM220, ACTG1, FIGN, HMX3, NR4A3, ESRRB, CPLX1, GPX1, FBXO2, SLC19A2, DDR1, MYH1, MGAT4B, ATP2B2, MYH3, USH1C, RARB, LAMA2, NTN1, ADGRV1, PHEX, SNAI2, AXIN1, DMD, BSN, SLCO2B1, S1PR2, NDP, TSHR, NEURL1, NEUROD1, MON2, EPHB2, PRRX2, DVL1, TNFRSF11B, SIX1, SOBP, TYRP1, COCH, PAX3, EPHB1, GFI1, TNC, OC90, FGF20, TGFA, POU1F1, MYH14, CCDC50, DVL2, CACNG2, NEU1, MYH8, CLDN14, TRPV4, TECTA, OTOF, ABR, HES1, MKKS, WHRN, MCOLN3, LRP2, SCARB2, PCDH15, LFNG, USH1G, USH2A, LMX1A, RDX, FXN, SOX2, DLX5, TMC1, CDH23, TMPRSS13, WFS1, EYA1, AXDND1, AIFM1, SLC12A6, SCO1, EDNRB, EYA4, SFTPC, HOXA2, OTOP1, FGFR3, CASP3, VANGL2, SOD1, BLOC1S6, ACAN, SPRY2, TGFB2, SLC26A5, AKAP12, GJB3, ATP8B1, CRYM, FOXG1, SMAD4, BBS1, CDKN1B, COL9A1, CEACAM16, SOX10, HGF, TIMM8A, RARG, MYO6, EDN3, CLDN9, DNAH9, DVL3, BARHL1, NF1, MAFB, GPSM2, ST3GAL5, ADPRM, KIT
